Paper: PMC8959760
Gene lists read by software from the paper's tables and supplementary files (Rummagene). Names were converted to human gene symbols, whatever the organism studied; row order is not kept.

Column: fphar-13-851401.nxml--Primers
Caption: using the comparative threshold cycle (CT) (2−ΔΔCT) method. The primers used are listed in **Table 2**  Primers used in the RT-PCR assayE-cadherinVimentinGlut1ERCC1ABCB1ABCC1ABCC2ABCC3ABCC10ABCC12ABCG2CA9LAT1Bcl-2P53PARPBaxSlugSnailTwistZEB1β-cateninHIF1αTGFβTNFαVEGFEGFPDGFb-FGFHGFIGFGAPDH
Genes (17): ABCB1 ABCC1 ABCC10 ABCC12 ABCC2 ABCC3 ABCG2 BCL2 CA9 EGF ERCC1 GAPDH HGF IGF1 TP53 VEGFA ZEB1
